Paper: PMC6637921
Source: Rummagene, which extracts columns of genes from supplementary tables. Genes are given as human symbols even where the study used another organism, and not in the table's order.

Column: fonc-09-00565.nxml--Transcripts
Caption: NCBI Primer BLAST Software and their annealing temperatures and product sizes are mentioned in **Table 1**  Primer sequencesSP-DCD164BCL2BAXBAD18S
Genes (5): BAD, BAX, BCL2, CD164, SFTPD
